Paper: PMC4694067
Gene lists read by software from the paper's tables and supplementary files (Rummagene). Names were converted to human gene symbols, whatever the organism studied; row order is not kept.

Column: aging-07-0974.nxml--Unnamed_0
Caption: QPCR analysis confirmed the changes induced by Btg**2**  Transcriptional gene regulation in skeletal progenitors overexpressing Btg2 gene (hBtg2) and Btg2 in combination with sh-p21 (hBtg2 + sh-p21) compared with control cells transfected with empty vectorsCell Cycle Regulationp21p53p63p73Bcl2BakMAFAMAFBIL8L1IL8L2AREGBHGFTGFβ2IGF1IGFBP5MMP2MMP9Adamts9FASFASLGTNFRSF21TNFRSF23
Genes (14): AREG, ARHGAP24, CXCL12, FAS, FASLG, HGF, IGF1, IGFBP5, IGFBP7, IL6, MMP2, MMP9, TCEAL1, TNFRSF21

Column: aging-07-0974.nxml--Gene
Genes (13): AREG, ARHGAP24, FAS, FASLG, HGF, IGF1, IGFBP5, MAFA, MAFB, MMP2, MMP9, TCEAL1, TNFRSF21
